Gene lists read by software from the paper's tables and supplementary files (Rummagene). Names were converted to human gene symbols, whatever the organism studied; row order is not kept.

Genes (9): CCL2, CCL5, CXCL10, IL10, IL13, IL2, IL4, IL5, IL6
Column: v1.xml-Table_3-Unnamed_0

Paper: PMC4753133
